Source: Rummagene, which extracts columns of genes from supplementary tables. Genes are given as human symbols even where the study used another organism, and not in the table's order.

Genes (1375): SEMA4D, TMSB15B, RLN2, LTF, CD3E, REG3G, FGF17, MSR1, NR1H3, HLA-DRA, GHRHR, IFNL3, FGF8, STING1, EGF, PIK3CA, ALB, CCRL2, MLN, HLA-DPA1, CMA1, SPAG11A, DEFB118, IL5RA, CTLA4, DDX17, PGLYRP3, MICB, DEFB108B, ADIPOR1, GRAP2, DEFB105B, IL17RB, PGLYRP1, GDF15, PSMD10, CSRP1, DHX58, RBP4, DEFA5, TNF, PGRMC2, CD4, PLXNC1, TNFRSF1B, S1PR2, FGF5, ANGPTL7, C8G, JAK1, INSL5, IL17D, AGTR1, SEMA6C, DEFB132, STC2, BMP8A, TOR2A, S100A11, CMKLR1, HTR3C, SPAG11B, ROBO1, INS, CLCF1, SEMA5A, IL12A, BECN1, KLRD1, TAFA2, PAK4, OLR1, SCTR, NR1I3, CCR3, ICAM2, PAK6, KIR2DL5A, TMSB15A, ADM, NRTN, CARD11, CGB3, CD8A, FABP7, SERPINA3, MUC4, APOM, CXCL1, IGK, ESRRB, PIK3CB, ANGPT1, IL17RC, NPR3, SFTPA1, CACYBP, NFYB, BMP4, PSMD1, SH2D1B, NPY, PPBP, PPARD, LTBP1, CD1B, IGL, MR1, EREG, IAPP, WFIKKN1, TNFRSF10D, TSHR, HLA-DRB5, GAST, VIM, IRF1, FABP9, IFI30, NR5A2, APOBEC3F, FIGNL2, CCL8, TGFB2, SH3BP2, AGTR2, CMTM6, MICA, PGC, AIMP1, NOS1, MTNR1A, PIK3CD, TLR2, PAK2, LTBP4, PLAU, IL2RB, OSMR, VTN, BDNF, GAL, MPL, PPP4C, CAT, RAET1E, SAA2, APLNR, VIPR1, PSMD3, C5AR2, BRAF, PSMD8, IFNA7, RORB, IL11, LALBA, PAK5, NEDD4, DEFB104A, EPO, ORM2, IKBKG, FGF12, HLA-DQA1, ISG15, MBL2, HSPA8, APOBEC3G, GCGR, SEMG1, RLN1, ISG20, GNLY, HLA-B, ICOS, RHOA, CTSE, FABP6, MMP9, CSK, TRHR, TUBB3, RFXAP, ERAP1, PPP3CA, TNFRSF21, CCL4L2, HCST, ACKR4, CRLF1, TXLNA, PPP3CB, DEFB1, PSMC4, CD244, VEGFB, VIP, IL17A, NPPA, NDRG1, LCN10, SFTPD, NOX1, OBP2A, ANGPTL3, FABP4, NR1I2, PLSCR1, DEFB136, HDGF, RXRB, TNFRSF14, SST, SYK, HLA-F, PDK1, IL9, IL31, TANK, NR2E1, COLEC10, SECTM1, KL, IFITM1, FURIN, IFNA14, MAP2K2, TNFSF11, CXCL2, TNFSF8, FLT3, RABEP2, HLA-DRB3, CGB7, S100P, INS-IGF2, EDN1, PDGFA, LEFTY1, HLA-DPB1, GHR, PTHLH, GPR17, NCOR2, PTGER3, SHC3, TGFBR1, CDNF, LIF, IL12RB1, TRPC4AP, NFKBIE, LTB, SLIT2, RBP2, CD1E, DEFB107B, S100A14, IL33R, IL26, CCN2, ELN, IFNGR1, AMELX, FGFR1, IFNL1, DEFB113, HTR3A, LCN2, PSME2, PF4, NPFF, JUND, OPRM1, PSMC2, TNFSF13, GRP, MUC5AC, CLEC11A, NFATC3, FPR2, ITGAL, GH2, LRP1, ADIPOR2, GSK3B, CRIPTO3, IL9R, UTS2B, EBI3, LOC102723407, ULBP1, NRAS, HLA-DQB1, TEC, NOX3, TRIM27, FGF20, PNOC, RFXANK, DEFB128, IL21R, APOBEC3A, HRG, ADM2, TNFRSF10B, IFNA2, FGF3, GH1, LTBP3, GRN, PTAFR, EDN3, IL36B, CXCL12, NFKBIA, WNT5A, IRF5, LGR6, ACKR3, PLAUR, CHP1, RXFP3, DEFA4, CAMP, TNFRSF25, MIF, MX2, PSMD14, TAFA3, PCSK2, ELANE, PI3, ACTG1, NRP2, ACKR2, PIK3R3, VAV2, CD19, GDF7, PTH2, SEMA3G, NR4A3, NR2F1, SEMA6B, FGF4, RXRG, INSR, UNC93B1, CER1, NDP, ANGPTL6, CD81, CXCR4, HAMP, DEFB130B, CCL2, TNFRSF9, SLC10A2, OSGIN1, DAXX, MET, PLCG1, IL33, F2RL1, DEFB135, DMBT1, CCR8, SDC3, NGF, CSF2, VDR, SEMA6A, IL27, TNFRSF13C, SEMA3C, FGFR2, HSPA1B, NRG1, UCN2, INSL4, NCR2, NR1D1, NR4A2, RNASE7, JAG1, S100G, S100A8, NR2F6, IGF2R, SORT1, GKN1, JAK2, JUN, NMBR, CCL25, CDK4, ADRM1, OBP2B, PLXNB2, CCR5, CD79A, OSM, FCN2, PPP3R1, CGB8, TNFRSF17, INHA, IFNK, TLR4, CD320, IL1A, IL1B, KIR2DL2, ZC3HAV1, FLT4, LYZ, CSF1R, DEFB107A, CD22, DEFB112, SLURP1, IL36RN, AEN, NR0B2, CGA, NAMPT, AKT2, BPIFB1, CDC42, OASL, FGF9, ESM1, MDK, HDAC1, NRG3, SLC29A3, BMPR2, CCL4L1, PTH1R, ISG20L2, IFNA21, CNTFR, PRKCQ, RFX5, AQP9, BTK, NLRX1, LYN, TYK2, FGFRL1, FGF13, ANXA6, MC4R, GPHB5, RETN, MAP2K1, NR1H4, AREG, DEFB4A, MASP1, CTF1, BMP3, LCN8, IL20RA, CCK, FABP12, LCN1, PRTN3, PTGER4, GPER1, STAB2, NFATC4, GNAI1, IL12B, FGF14, NFYA, GHRH, RLN3, ESRRG, KLKB1, TAP2, LCN15, BMP7, TGFB3, FAS, C5, SHC4, TBK1, CRABP1, IL3, S100A3, EDNRB, ZAP70, FGF6, GNRH1, C3AR1, PPP3CC, KIR3DL2, INHBE, SOS1, KNG1, SKIC2, PRDX1, TAC1, OGN, DEFB103B, QRFP, LRSAM1, TAFA1, IFNAR1, SLPI, FYN, TIE1, TXK, IL38, R3HDML, APOH, IREB2, TAFA4, S100A12, PLXND1, CORT, NCK2, HLA-E, DEFB114, HLA-DRB4, MSTN, TACR1, KLRC1, CRP, AKT3, S100Z, IL6ST, LBP, VAV1, PSPN, ECPAS, AMH, RASGRP1, DEFB126, NR1D2, LEPR, SAA1, RELA, LANCL1, IL23A, NODAL, AVPR1A, DEFA3, IL1RAP, GPR32, CSF1, UMODL1, GDF5, GPI, BRD8, RETNLB, MAVS, SDC2, FCGR3B, IL36G, VCAM1, PF4V1, PSMC6, NOX4, NFAT5, PLXNA4, GDF11, CD48, MC3R, IL2, CBLB, CCL3L1, TNFRSF8, ADRB2, GDF1, HCK, SEMA4G, CSH1, PSME1, NGFR, VEGFA, HSPA4, NMB, GDF9, HSP90AA1, IL31RA, WFDC2, ORM1, PRDX2, TGFBR2, PDYN, OPRK1, IL1R2, PROC, NCR3, KIR2DL4, IL22RA2, PTPRC, CST4, IFNGR2, INHBA, LGR4, RASGRP3, IL3RA, CNTF, CXCR2, B2M, LTBR, NOX5, IL12RB2, S100B, SEMA4C, CDH1, APOBEC3H, SP1, TNFSF9, UCN3, ZYX, HMOX1, PSMD11, PRKCB, ADAR, GHSR, CD1C, RXRA, PLTP, FAM3B, RIGI, MAP3K14, XCR1, CXCR6, THBS1, UBR1, CALCRL, FCER1G, IL2RA, BCL3, RORC, CSH2, GRB2, KIR2DS5, CXCR3, KLRC3, CCL15, CYSLTR1, TYROBP, RARG, IL6, CD14, JAG2, TNFRSF19, SYTL1, PDGFD, PCSK1, BPIFA2, CHGB, TNFRSF1A, SSTR1, RAC2, RARB, PSME3, BPHL, PDF, FCGRT, PTGDR2, TINAGL1, FGF1, CCL22, CD86, IFNA16, NR4A1, GUCA2A, SDC1, SEMA4F, CKLF, INSL6, PLXNA3, LAT, NR2E3, ZC3HAV1L, IKBKE, RELB, CCL24, CYSLTR2, CTSG, PTN, MALT1, PLAAT4, PIK3R1, BPIFC, TLR1, EDN2, INHBB, PSMD13, CALR, PRL, NR3C2, KDR, TYMP, RBP1, KITLG, LGMN, PTH, TAFA5, S100A2, TNFRSF6B, CCR1, HRAS, CTSS, LTB4R, BMP5, CRABP2, NUDT6, LCN9, PPY, HTN3, RABEP1, NCR1, KIR2DS3, IRF3, DEFB131B, LECT2, PLXNA1, CD8B, IL13RA2, TNFRSF10A, IL15RA, CXCL17, GDF3, FOS, CCL20, CLEC4M, CHP2, DUOX1, STC1, FGF10, HLA-DRB1, UCN, PLCG2, APOD, PPP3R2, PSMB8, DEFB110, IL17RE, ARAF, TAP1, PRLH, FGFR4, IL11RA, IL17RD, NR0B1, IGF2, MAPK3, DUOX2, GALR2, RXFP1, PGLYRP2, HSPA6, SPINK5, HTR3E, FGF22, CRHR1, CCL18, IFNA6, PDGFRB, ANGPTL4, LHCGR, RAET1G, OGFR, LTB4R2, HTR3D, MPO, PMP2, IFNA5, SEMA6D, PDIA2, RXFP2, TMSB4Y, CMTM8, CD3D, CXCL11, LIFR, IL13RA1, CTSL, INPP5D, DEFB105A, IL37, HSPA1L, CCL19, SFTPA2, UBXN1, DEFB121, BTC, LMBR1L, TMSB10, DEFA1B, PSMD2, S100A5, CYLD, TMSB4X, LCP2, IL21, EPOR, OSTN, NOD2, IL17B, NFKBIZ, S100A13, OXT, TNFSF18, IL6R, ADIPOQ, DEFA1, IFNA4, TRIM5, CCR4, GBP2, ROBO2, MAPT, BPIFA3, PENK, IL16, PDIA3, BMPR1A, CD28, KIR2DS1, HFE, NFATC1, CTSB, STAT1, CD74, IL22RA1, FAM3D, IRF9, DKK1, DEFB130A, PGLYRP4, GALR3, CXCL6, FCGR2B, TNFRSF4, CCL17, CREB1, GREM2, CXCL14, CRLF2, CD70, IL2RG, TGFBR3, IL7R, FLT1, AVPR2, TRIM22, PROCR, CCL5, ADRB1, IL34, OAS1, F2R, AMBN, CLDN4, PPARG, BLNK, CALCA, S1PR1, CCL13, EDNRA, PLXNA2, ARRB1, NTS, EED, PTPN6, IL10RA, PPIA, ESR2, SSTR2, CALCR, IL18R1, KIR3DL1, CXCL8, VIPR2, FABP3, THRB, PRLR, HLA-DOB, HMGB1, IL10RB, SHC1, IGF1R, PYY, PGF, RBP7, IL1R1, SBDS, IL5, PRF1, KLRC2, DEFB106A, NRG2, AMHR2, MANF, PSMC3, VEGFC, PSMC5, CCL26, BPIFB6, S100A6, COLEC12, KLRC4, AGER, TAPBPL, LTBP2, SEM1, MAPK1, LHB, AHNAK, NPPB, TMPRSS6, SCT, CYBB, GDF6, KIR3DL3, XCL2, CR2, CRIPTO, MLNR, IL15, GALP, ITGAV, RAF1, EIF2AK2, PRLHR, NRG4, CGB5, NFATC2, SHC2, CSHL1, FGF2, SLC22A17, DEFA6, ANGPT4, OXTR, TLR8, TNFSF12, ADA2, BMP10, GZMB, ENG, CALCB, AP3B1, GDF10, PROK1, LCNL1, ANGPTL5, IFNA1, PTX3, BID, TNFRSF13B, SDC4, DEFB129, LCN12, SRC, MX1, GMFG, DEFB104B, BMP2, SEMA3B, XCL1, PSMD7, CD3G, ARG2, CCL14, BACH2, DEFB123, TSLP, PLA2G2A, GCG, CCR7, PAK1, SEMA3D, RORA, CD1A, PLXNB1, LCN6, INSL3, CCR9, EPPIN, RAET1L, KIR2DL3, MCHR2, PRKCA, S100A16, IL23R, PRKCG, KCNH2, IFNE, APOBEC3C, TNFRSF18, NENF, IFNLR1, IL17RA, IL4, MCHR1, THPO, TNFRSF10C, IL27RA, DEFB124, S100A10, CRH, PSMD4, IL36R, PIK3R5, SOCS1, GDNF, SEMA5B, NFKBIB, ACVR1C, CETP, AVPR1B, TNFSF10, CMTM2, SOD1, SLC11A1, PTGDR, TPM2, CELA1, IFNL2, TFRC, ANGPTL2, CCL3L3, BPIFB3, ELAVL1, OPRD1, TK2, FAM3C, HJV, CRIM1, S100A1, CXCL3, IFNW1, LMBR1, IL24, TFR2, AKT1, GIP, GRK2, IL32, CD79B, RNASE2, THRA, GREM1, CCL1, STAT3, CXCL5, CCR6, PSMD6, FGF18, FLT3LG, ACTA1, IFNAR2, BMP6, ULBP3, S100A7A, HLA-DMB, IFNG, ACVRL1, PTGFR, CRLF3, SEMG2, IL1RN, PIK3CG, MMP12, IL20RB, PLXNB3, S100A7, CXCR1, IL7, TRH, FGF19, SEMA3E, CBL, DEFB125, PDGFC, FGFR3, VGF, HSPA1A, ARTN, GNRH2, NR6A1, HDGFL3, DEFB103A, CMTM5, LILRB3, CCL27, LGR5, PTH2R, NPPC, MASP2, TCHHL1, PGR, FSHR, CHIT1, KIR2DL1, ADCYAP1R1, CMTM7, HSPA5, PIK3R2, DCK, BPIFB4, GPHA2, CD209, REG1A, IFIH1, IGF1, IFNA10, SSTR5, GIPR, MTNR1B, FGF16, SEMA7A, ANOS1, SOCS3, SOS2, PI15, DEFB4B, IL13, MC1R, AGRP, S100A9, NCK1, AZGP1, AZU1, SEPTIN7, CX3CL1, ERAP2, PPARA, ECD, RSAD2, NPR1, CANX, DEFB106B, IFNA8, CXCR5, PDGFRL, HLA-DOA, HSPA2, CSF2RA, HSP90AB1, NOD1, PTGER1, NR2C1, TNFSF4, FCGR3A, CCL21, PTGS2, GMFB, MAP3K8, DLL4, IRF7, TG, CCL7, NR3C1, BPIFA1, PTK2, DCD, GLP1R, ABCC4, PDGFB, HLA-DQA2, HGF, CMTM4, KIR2DS4, LOC102724971, IL10, TCF7L2, ACO1, PTGDS, NTF4, FABP2, TEK, RAC1, TNFSF13B, HNF4A, TNFRSF11B, GPR33, CCL4, FSHB, BST2, GHRL, CCL3, FPR1, ACVR2B, C5AR1, GFAP, IFNA13, CHGA, ROBO3, TNFSF15, VAV3, HNF4G, IL18RAP, CXCL13, LIMS1, FGF11, TNFRSF11A, DEFB116, RARA, EPGN, IFNB1, SPP1, OPRL1, LACRT, GDF2, PML, KRAS, FGF21, DEFB134, SH2D1A, CXCL10, AVP, BCL10, BPIFB2, DEFB119, SERPIND1, CSF3R, CGB1, PTK2B, CSF3, TAPBP, SEMA3F, BMP8B, FGF23, MARCO, DEFB131A, CBLC, CD40LG, ACKR1, A2M, CGB2, NEO1, CMTM3, RNASE3, CHUK, INHBC, CIITA, CCL23, ESR1, TGFB1, CASP3, NFKB1, SEMA4A, CD247, CCR10, ITK, HTN1, IFNA17, CMTM1, SCGB3A1, ICAM1, CX3CR1, IKBKB, PSMD5, BMPR1B, LEP, SEMA4B, PAEP, LEAP2, NR2F2, MC2R, FGR, NR1H2, IL22, ITGB2, SCG2, NR2C2, FABP5, TGFA, IL19, SLIT1, BPI, LTA, BMP1, IL17C, PAK3, UTS2, RBP5, CCL16, DEFB127, IL36A, BIRC5, ENDOU, HTR3B, CCL11, GNRHR, ACVR1B, DEFB115, ACVR2A, C3, PMCH, HBEGF, AGT, TLR3, FASLG, HLA-C, HLA-DMA, IL20, ILK, TRAF3, PDCD1, TNFSF14, RNASEL, IL17F, ULBP2, CD40, APLN, LPA, DES, PSMC1, CRHR2, SEMA3A, CCL28, IL18, CSF2RB, MIA, NOS2, PROK2, CD1D, BMP15, VEGFD, NRP1, CCN1, HTR1A, CSPG5, NFYC, IL4R, SLC40A1, KLRK1, GLP2R, ESRRA, NTF3, TPT1, MYDGF, CXCL9, TLR7, PTGER2, FGF7, IL25, IDO1, MAPK8, NR5A1, IGH, TSHB, LEFTY2, LCK, RAC3, HLA-G, TKFC, ANGPTL1, PTPN11, MAPK14, CD72, CXCL16, FGA, TNFAIP3, AR, POMC, TNFRSF12A, HLA-A, PDGFRA, EGFR, CCN3, TNC
Column: 41598_2022_10601_MOESM2_ESM.xls-Table_S2-Table_S2_Immune_gene_list_from_the_ImmPort_data
Caption: IRGs used in our research was obtained from the ImmPort database (https://www.immport.org/) (Supplementary Table **S2**)  Supplementary Tables

Genes (21): BST2, CMTM3, RNASEL, IFNE, TLR3, MX2, PTN, BMPR1A, CMTM1, SEMA4C, MIA, ANXA6, SEMA6B, CHUK, SEMA4B, BPHL, EDN3, SCTR, PSMD5, FGF1, ROBO2
Column: 41598_2022_10601_MOESM2_ESM.xls-Table_S3-Table_S3_Univariate_Cox_regression_analysis_of_radiotherapy_and_nonradiotherapy_patients_in_the_TCGA-LGGs_dataset
Caption: IRGs used in our research was obtained from the ImmPort database (https://www.immport.org/) (Supplementary Table **S2**)  Supplementary Tables

Paper: PMC9035187
